Paper: PMC13494014
Source: Rummagene, which extracts columns of genes from supplementary tables. Genes are given as human symbols even where the study used another organism, and not in the table's order.

Column: 41467_2026_75722_MOESM6_ESM.xlsx-s7b-morans_I_deg
Genes (2056): UNC13C BCL6 NDUFB6 KCNN3 E2F1 CNTLN ATP10D GNAI3 LUZP1 SYN3 SORBS2 DHRS7 CCNJL PXDN MYO7B SYBU LKAAEAR1 TUBA1B IGF1 DOC2B DNAH14 SPATA6L FCGBP TMEM190 CCNB1IP1 MFNG KIF13A ATP5F1B ARHGAP28 PROX1 NKAPL DCAF1 LINGO2 PCBP4 AK7 FGF12 DLX5 SLC3A2 HIPK1 LGMN GDF11 PARD3 ABCA10 PIM3 DMRTA2 KCNA5 RAP1GAP FUNDC1 UNC5B BAG5 PYGO1 MAPK10 NEIL2 DCXR ALDH1L2 DDR1 ZNF100 TMC5 PRKD1 TPPP3 CEP120 ATP1B1 INSM1 TTLL6 RASGEF1B CACNB3 FRMD6 CAMK2A PDE4DIP COX14 CCNP RALA KAT6B CTIF TDG LGI2 ITPK1 MYT1 ZNF385B HPCA TET3 STMND1 PPFIA2 FMN2 SF3B5 PARD6B TXNIP DNAI4 KCNAB2 FKBP1B ITPR2 RIPOR2 CACHD1 RSPH4A DENND2A DNAI7 RYBP YBX1 EIF3L FAAP20 RMDN3 CALB2 TLE1 CAPN5 LRRC15 CRYBA1 PTMS CCDC184 CNGB1 CDKN1C LCORL USP21 TMSB10 ZMYND8 ARHGEF12 TAGLN2 WDR54 CCDC170 PAK3 SMOX SPRING1 SMC4 NEUROD4 RUNDC3A CBFA2T2 EMX2 PRKCI DENND6B P4HTM TTC7A RNF152 MED12L NFATC1 WHRN PRR13 SOX4 NXNL2 ZC3H12C NECAB3 IFTAP C1orf87 CTSH REV3L FGF9 CHD7 MSX1 DRC2 SLC1A4 CFAP70 GSDME ANXA11 DAPK1 FXYD3 AKAP14 OLIG2 RCOR1 PRNP MIB1 SYT13 PTPRE TKTL1 MACROH2A2 SELENOF B3GNT2 CRABP1 SMARCC1 KIAA1549 HDLBP TUBB2B EMP2 PCDH7 LRRC1 IDH2 FABP5 CHGA CNGA2 SNRPB2 KCNS3 DNMBP CFAP53 LRP11 SNTG2 TRIB3 PMAIP1 PLEKHG1 FKBP5 FOXO6 DYDC2 CHCHD10 COL16A1 MITF IL6R STOML3 SERPINF1 ARPC1B PATZ1 ESRP1 TFDP2 GFRA1 RORB CABP7 COMMD6 SALL2 NECTIN1 RHCG HEY2 SH3GL2 PPP1R14C DUSP5 ASIC1 ZNF823 ZBBX CALM2 NRBP2 SRRM4 EFHC1 TMEM232 GAREM1 ADGRA3 RFXANK KCND3 ADGRL3 AMPD2 PTMA CLU SLC24A2 CREG1 TRRAP SGPL1 PRKACB RFX4 ZNF326 TIA1 GABARAPL2 IFIT3 STAT3 GCLC SERPINB6 TMEM176B SLC25A5 HUS1 SIDT1 PRRG4 MVB12B ZNF772 SGPP2 TMEM125 TMBIM4 AMOTL1 COBLL1 MAB21L2 PANK3 SFRP4 KHDRBS3 FOXN4 RNASEH2B CCSAP NOTCH1 NEO1 HNRNPAB GPM6B ERLIN1 LYPD6B MSI2 ARHGEF38 TTC29 FADS1 CLN8 EFNB2 BTBD17 TEAD1 GADD45G ANTXR1 GABBR2 VGLL4 CDH2 PAPSS1 TOLLIP PPP2R2B MEF2A SPHK2 LRTOMT MPC2 LRIG3 LASP1 CCDC187 NEK11 EFNA3 EZH2 CFAP144 ST8SIA6 GADL1 ARFGEF3 TP53INP1 NOL4L GPI KCNJ2 NUAK2 FAM169A MYLIP HOMER3 HNRNPA1L3 DRC8 NRG1 ZNF626 PCP4L1 SYNE2 VAV2 NREP CITED2 SPEF2 KIRREL3 GNAQ RCC2 MIDN SOCS3 SPTBN4 LAMB3 CDK14 NARF PTGR1 PRDX1 EEF2 RSRP1 RNF150 CTXN2 PDE8A CARHSP1 MIER1 PIGU TRNP1 CAP2 EZR CABCOCO1 LDLRAP1 RHOBTB2 NUMBL C22orf15 S100A6 DCP1A MYO16 IQSEC1 MAP7D1 MOB1B UGT2B11 CDHR3 PTGR3 NKD2 PRICKLE2 S100A4 SLC45A4 LEKR1 LMAN1 PDXK PREX1 PARD3B TMEM163 DRC9 JPT1 CDH23 SNAP25 ATF5 IGFBP5 CAPS2 RAD54L2 DRC10 EEPD1 KLHDC9 EXOC5 KLF2 OTX2 SNCAIP APBB2 ZBTB38 GNAI2 MAB21L1 PIK3C2G TSPO BTG2 ZNF462 PRR29 TJP1 EEF1D DNAJA4 KIRREL2 ZNF738 S100A14 CECR2 DNAH7 SSC4D COX17 ALDOA RUBCN MSI1 CFAP90 SRSF11 PCK1 IZUMO4 BAHCC1 LRP10 ARHGEF11 NASP NHLRC3 DUSP26 TBC1D16 ATP8B2 NPM3 RSPH1 ORM2 PGF SMCHD1 RD3 DNAI1 SOX2 TPM3 SEC61B NRP2 MAST2 SORCS2 GNB2 GAPDH DDIT3 DLL4 CFAP52 ISG15 EIF3F HNRNPA0 GALNT14 MX1 SV2B CAST PSMB8 MORN2 SSBP2 SETD7 NFIX APLP2 TENM4 DLGAP2 BEST3 MICAL2 SLIT1 SPRY4 NIN SCP2 ATP6AP1 STMN1 MYLK LRRC55 H1-10 MCM7 NCDN PHLDA1 C11orf97 AMIGO2 IFI27L2 ABCA3 PEG10 EPHA4 MFSD1 YAE1 SLC7A1 GSE1 RACK1 DPYSL5 DCLK1 MICAL1 SP8 THBS3 KLK11 STMN4 FBL PKD1 EXOC6B P2RX3 CIB2 LPCAT2 UBR5 TMEM219 PPDPF CCNJ CHST12 RBFOX1 SINHCAF CCDC6 MEIS2 ZNF608 KIF22 TUBA1C ID3 LOXL1 EPO GPRC5C PIR SIX4 DEPDC1 LY6E NYAP2 CD81 GPC2 HERC6 JHY SLC4A7 CADPS ZNF475 SCN4B CAMK2B ATP2C2 PRKX GNAL PBXIP1 FSCN1 CMTM4 CCNI BTBD8 C9orf72 SDR42E2 CFAP263 NPIPB11 PRKAA2 PPIL6 MB ENPP1 MRPS9 GLB1L2 PKIA IGSF10 AKAP1 ARHGEF3 PREP ACSS1 C1orf232 ZNF518B MYOZ3 HOATZ CCDC78 CNKSR3 RETREG1 HSD17B11 NLRP1 MSRA SPTLC1 KCNH5 ARPP21 INTS6 MOB3B TMEM31 APOBEC4 DGLUCY MB21D2 VWA5A TBX1 CHST8 ALG2 ANO2 ZNF93 TOM1 TMEM74B CELSR1 TRIM7 ABAT LGALS1 MAP3K19 ANGPT2 EFNA5 AGR3 TOGARAM2 HSBP1 NCAM2 LRRC10B LRRC8B CDH13 SLC38A1 PDIA2 YWHAQ PLXNA1 ARRB1 KAT6A CUEDC2 TSN LMNA KCNK1 WASF2 PSME1 IMPDH2 CNBD2 DENR KDM1A PNP SCARA3 DRC1 OSBPL1A C7orf57 IWS1 TUB ENC1 CALB1 RMND5A GON7 NHERF1 TRAPPC10 ZNF124 MPST DGKD DMGDH FGF18 CCDC175 CXCR4 MAST4 ANKRD37 AVP CFAP46 RASSF10 CMIP MRLN PRMT2IP TIMM13 DLGAP1 OAS1 C19orf81 BEND5 KRTAP24-1 SLC38A11 CHRNA1 SPTY2D1 UST PPA1 NFATC4 CCDC30 CMTM8 H2AZ1 EIF4E3 AGPAT3 NHLH1 ISCU TTC9 LHX2 LAMA3 PCDH17 SOD1 NCAM1 RAPGEF6 ARHGDIG APBA1 IRF1 PLEKHA6 IL5RA CRMP1 SNRPD2 RIMBP2 SLC35B4 RNF145 HACD2 RAP1GDS1 CFAP74 B2M HIVEP3 MEX3A UNC80 FNDC3B DNAAF1 EFCAB10 SPIN1 TNFRSF21 TCF4 SIT1 LDB3 LRP2BP SET ADIPOR1 BTG3 SPOCK1 CFAP221 SGSM1 ITGB1 CDS2 SPATA17 SALL1 MED30 HEY1 CTSD SHB SERTM2 TM7SF2 PDZD2 RPRM CDIP1 CDC42EP2 PLEKHO1 MKRN2OS TP53I11 CD55 KCNA2 CCDC88C XPNPEP1 SEL1L3 ARC SMIM5 HDGF EIF4EBP1 SPAG16 KCTD17 USH1C PPM1E CD44 GARNL3 CLGN TMPRSS3 SPOCK2 CARNS1 UCP2 TCAF1 FANCE APPL1 PARP14 CTNNA1 ALDH1B1 CAPS CEND1 HS3ST4 IFI27L1 ABCB1 NEK2 RFX2 GSTM4 SLC12A8 SCN2A FAM229B CC2D2A DSCAM BEX3 JUNB PPARGC1A CDH19 EYA2 CEP72 POGZ FXYD5 LRP8 BEAN1 LIPG ANKRD55 JPH4 RAC1 IFIT1 BAZ1A H3-3A GPR158 DBI CNTN2 CCDC33 MORN5 TRIB2 TPBG HDAC2 LPAR6 S100A13 MEF2B RELL1 PLXNA4 XYLT2 SEPHS2 PDE10A NIPSNAP1 CFAP58 CEBPB HDDC3 PLEKHA7 C1orf54 CCDC191 IFI27 CMTM3 TES ID1 ADAMTS18 ACTG1 KLHL29 KCNMB2 SHANK2 PSORS1C1 FRMD4A DNER HYDIN MRGPRX3 PEAK1 PAWR KCNMB4 PCM1 ELAVL4 CYP1B1 TRAF3 SDF2L1 UQCR11 COMMD8 MAPKAP1 HES6 PPP1R1B C14orf132 GLYATL3 ROPN1L MED13 ZNF467 AGO1 FKBP2 IQUB CMPK2 NFKB2 NRXN3 FRAT1 RRAGD SPRY2 SPA17 FAM32A AURKA PKIB SLC12A7 PRDX2 CHST1 SGTA NRCAM CD9 SRGAP2 ARHGAP10 ARHGAP32 PLEKHB1 CDH7 AIRE SLC12A2 L1CAM BTG1 RGS16 GPR146 NONO DTNA DLEC1 LTBP1 DLG1 GCNT2 TST TRIM45 RTP2 H1-0 CEP152 SESTD1 PDLIM7 KCNH6 HIP1 FSTL5 GLCCI1 TTLL11 REEP1 JAG2 PAPPA DZIP3 CYFIP1 DIP2B LPCAT1 PCGF3 CPM HIC2 CD82 MAP2K3 ZNF487 NAV1 PHACTR2 TRIM66 KIF5C SVIP SRSF9 MEST APMAP CIB1 RBM8A DLGAP3 PERP NXPH1 ZFTRAF1 LRPAP1 DSP CD40 CD164L2 KIF12 GLRX HAGHL PPP2R2C TMIGD2 HPRT1 QSER1 RBCK1 RNF183 NRN1L PTPRM RFK PNN CSTB BIK ATP1A1 SLC27A2 SEC11A C2CD2 NPHP1 CDK19 HNRNPA1 OR10A6 SMIM14 APLP1 PINK1 NOP53 GALNT7 GNAI1 ABCA1 ELMOD1 S100A3 RDH10 SLC32A1 CEP78 NPFF OSCP1 CSRP2 LRRC42 RSPH9 DCT CTSA ISM1 PLEKHO2 AFAP1L1 ELOVL6 LYPLA2 HERPUD1 MYL6 MAP7D2 FAIM2 SPAG6 ATXN1 HRK SRGAP3 MZT2A MYO1B MEX3B TRIM47 DCTPP1 TMEM33 CNTNAP5 SH3BP4 KLK12 TSHZ2 BCAS4 EPDR1 CAMK2N1 C1orf21 MZT2B RGS6 SCN3A VWA3B PCSK1N NR3C2 THSD7B CLDN7 SRCIN1 NGFR SGMS1 ANXA2 AK1 LZTFL1 OLFM1 ANKRD65 PTPRK CFAP157 PAX6 ACKR3 STK4 SERINC2 NQO1 SLC48A1 KLF13 STEAP2 PEBP1 AK4 ANKH DYNLT3 CELF1 UBASH3B BCO2 DCX CRACD DRC12 FRMD3 KCNC4 ZNF431 SLC52A2 SLC6A17 VPS37D TEX10 ZNF426 EFNB3 RTF2 CASZ1 ENTPD2 ABCC5 STOM MDH2 TESC TAGLN3 ABCA2 CIRBP SCN5A ME1 PLXNC1 PACSIN1 TMEM97 SLC8A1 NEDD4L MAP2K2 CEP41 LUZP2 NDUFC1 CFL1 BTF3 ZNF503 IFT172 RNF185 RASSF6 DAW1 EPN2 TAPBPL SMARCA1 HBA2 CA11 HLA-DRB1 DZANK1 SLC25A39 CARD11 NDRG3 APP R3HCC1 DNPH1 ARHGEF26 MARCKS CBX4 NRXN1 CLDN10 CFAP276 NOP10 RPAIN BCL2L1 TUBA1A LSS TCEAL3 SERPINB8 KLHDC8A MAP4K4 ZNF428 DLX6 LRRFIP1 SOX13 ZNF217 COTL1 PDE4A DPP7 DZIP1L RRAS2 SLC6A8 CFAP96 FAM13A FAM174A FBXO15 CISD3 MBNL1 CBLB NME5 TEKT4 CLCN4 NKAIN1 PTPN3 NFE2L2 MLF1 E2F3 ALPK3 DBN1 PDE7B TMEM59 CFAP45 FAM81B RBMS3 GYPC PPIA PRLR SSR2 OR5A1 GADD45A CTSF BDP1 CLEC11A ANKFN1 GCHFR ZNF195 PEX5L RNF128 MDN1 SPDEF NPTX2 DGKB PDE1C GHITM FAM219A SCG3 SHTN1 KCNMB3 GAS6 SHISAL1 GAMT IDH3A CDHR1 HEG1 NMNAT2 MOK HTATIP2 CD200 RNF19A CFAP91 IRGQ STEAP1 CPEB1 THAP4 RAB26 GPR155 ZNF407 SCUBE2 RAPGEF2 CHMP6 CTTNBP2 RAB3B IFIT5 SMAD9 MYL6B PPM1K PBRM1 MYCL FNDC5 VWA3A ACVR2B COL9A2 UBE3A GFPT1 MED21 WDR17 CD163L1 ADARB1 EEF2K SLC7A5 ACYP1 KIAA0586 VWA5B2 TSPAN7 PNMA6A DNAJB14 CYTH1 SPTBN2 SLCO3A1 RTP1 KCNMA1 NEGR1 SAMHD1 SDC3 CPE BUD31 IGF1R PDE1A NAE1 FLOT1 SUGP1 CCDC200 KCTD16 RND3 SLC30A2 PLPP2 DUSP4 SNRPE UQCC3 PET100 SEMA6A PAPOLA CAVIN4 AKR7A2 SMIM35 NMB ENDOD1 COMT PLPPR1 ASXL3 SLC60A1 CNTN4 A1BG TTL DCHS1 SLC22A15 RTBDN PHF1 ENOSF1 POLR2C TRANK1 NANOS1 JAKMIP1 SOX11 CFAP69 NCF4 CTNNBIP1 ABCC4 AMPH ZNF22 PALLD ENAH EPB41L3 SCN3B PPP1R1A TRPM3 TMEM117 SMCO4 EFR3A TMEM178A GNB1 SCN1B RBPJ CPXM2 HPCAL1 ASPH RBMS1 PIMREG SPATS2L YPEL1 PBX1 NBEA GSN KCNN2 SEMA3F CD164 DLX3 ZNF362 TSHZ1 TNFAIP3 SANBR GRIP1 PKP2 MGST3 SLC4A4 GALNT18 KIF9 NMU ABLIM3 ADGRG1 SPATS2 SLC38A8 CFAP95 TSPYL1 LIMCH1 DMAC2 PTP4A2 CADM1 ADRA2A ATP11A SYNGR1 HIGD1A UBE3C SLC25A43 TCEAL1 SLC46A3 SLC75A1 TMEM268 GDI2 ETV4 KLHL24 NUMA1 VASH2 PFDN4 OLIG1 NEUROG1 MAGI3 SHC2 TEKT1 MAML3 TTLL10 CLSTN2 GALNT8 SCN9A SNN DDAH2 IER2 H2BC21 MSH3 ATP6AP2 CNMD SCGB2A1 CNST PPP1R17 CCDC146 AKT2 CFAP73 HBA1 S100Z PJA1 TP53I3 OSBPL5 KIDINS220 CFAP43 FEZ1 PKM PRMT1 ROR1 COL6A2 SMC6 CALM1 PLK4 NR2F2 GLDC TMEM94 SLC9A9 KAT14 SBK1 KIF17 NRIP3 LARGE1 CFAP44 EVI5 MMP17 NDRG4 ZFTA VASP FREM1 FBXL13 GPR162 DDX60 UBE2I MMP2 ETV5 DTNB LRRC46 EGLN3 PHIP ANKRD29 CCDC22 ELAVL2 TAPBP ID4 DNAJC15 YPEL4 LARP6 TENM2 PTPN12 SLC25A37 DPYSL3 DENND1B PTPRD ILF2 TMCO1 WFDC2 CEBPG MS4A8 SH3BGRL3 MFHAS1 GPSM1 CACNA2D3 ROBO2 CENPU PTH CSNK1E H3-3B DUT TMEM151B LBH NINJ1 ZNF253 SYT1 PTOV1 MAGI1 WSB1 CIMAP3 MGAT4B GPR37L1 MPZL1 ATP8B4 SNCB KSR2 CD59 ACSM4 TMEM108 SNCA STXBP5 XAF1 MMP16 DCTN2 NEFL CABP1 UMODL1 RIMS3 SYNCRIP ATP5PO CA8 KAZN PFDN5 TGIF1 PRRT2 DOCK3 CXXC5 IGFBP2 SPRYD3 RUNX1T1 GRIN2D SGO1 CENPF PIERCE1 LDLRAD4 SYT6 CFAP126 CTXN3 SPEF1 TRPM1 ATP5MC2 SCG2 PPM1L MAD2L2 KLF6 PSAP TPD52 GAD1 ZNF493 FHAD1 TRAPPC3 MYT1L DUSP23 EPB41L4B STK32A ABLIM2 CYB5R1 PIM1 RAB30 DHRS7C PPP1R42 LYPLAL1 PARVB BDKRB2 FZD3 KRT74 ZNF48 HDAC9 MLLT11 PSMC5 DNAH6 TCF3 MID1 IQCE SPATA6 CERS1 CFAP54 SGIP1 FNBP1L KCNB2 TYRO3 ZDHHC14 PCDH9 CHLSN PAIP2 ENOX1 ARLN PGAM1 DMRT3 KHDRBS1 GAA BAIAP2 RTRAF MAPKAPK2 CLPTM1 ARK2C RSF1 CHRNA3 DKK4 STAT5B SSTR2 VANGL2 LGALS3BP IDS FUT5 ELAPOR1 CFAP184 ZMYM2 PTGES2 PGM2L1 RASGRF2 PRKCG SLC44A3 CIMAP1B CEMIP2 B4GALNT1 TMSB4X BOLA3 SLC17A6 MAP1LC3A FKBP7 JAG1 NFASC MYCBP GSTO1 FGD4 KIRREL1 DUSP10 TNRC18 COX4I1 PCDH10 TMEM176A ARID3A STMN2 HS3ST1 ADAM15 MRAP2 JPH3 HLA-C SRGAP2B WDR7 PGAP1 HMGN3 CKMT1A CLDN4 STYK1 POLA2 CDYL2 SFXN5 MAP1A PDLIM1 ABCG1 MACROD1 ADGB MBOAT2 TMBIM6 MYL12A SLC25A48 SEC14L5 NAT14 NSG1 ANKRD33B PBX3 CAPSL FYN ANKRD50 SPAG8 MZT1 SMKR1 CEP83 CASP3 VSTM2L SMIM22 SLC16A9 SPMIP6 PDE6D SH3BGR OLFM3 TRARG1 FLRT2 PRSS3 MAPK4 CHRNA7 SIX2 CACNA1D ABCD2 AP3B2 PALM GOLGA7B DYNC2H1 TMEM170A PHYHIPL RPH3AL PTN FUT8 CNTRL PANX2 FBXO32 UBL3 LRRIQ1 SCRN1 TGFBR1 RHOQ EML6 SMARCB1 SEZ6L2 ROR2 RBM3 TOB1 KIF6 NDUFA11 PON2 TSPAN5 TMSB15A SYTL2 PROM1 TMPRSS6 MYO6 DIPK1A ARID1B NECAB1 PCSK6 CARTPT REV1 AUTS2 RBM24 SELENOT IER5L GHRH RAB13 RPGRIP1L SYNGR4 MRPL15 KATNIP NEBL ABCA6 CCDC39 ADH5 TNIK CLCN3 LRRC45 SDHD NEK5 C1QTNF4 IFI6 TIAM1 NELL2 RIIAD1 EVA1C CYSTM1 AGBL4 DPP10 CISH PHACTR1 LDLRAD3 IGSF9 XBP1 TUBB ANXA6 ITPRIPL1 GPR137B KIAA0319 OGFOD3 IMPDH1 SEMA3E GCNT3 DDIT4 LRRC4C BMPR2 C21orf58 RAB37 TTC9B PCOLCE2 YPEL2 PPOX COL6A1 TAC3 NKAIN4 TCERG1 CLIP4 RCAN2 BCL11B ANKRD39 APEX1 EML5 TOX3 HBQ1 UGT2A1 NSF LZTS3 GREM2 CASP4 MGP SNX10 PCDHB1 OGDH CCND3 CDKN1A TMEM184B PCCA TCEAL4 MAP3K13 FAM89B DOCK5 SCD5 CTSC CLDN3 GPR137C EBF1 SOCS1 MAP2 RNF144A SHD CHST11 ADHFE1 GSTM3 INAFM1 DRAXIN FEZF1 SAPCD2 APBA2 SNRPF CETN2 GNG8 SKAP2 BBOF1 ARHGEF4 CNN3 FOXG1 CCDC88A MCF2L2 CDKN2D PDZRN4 RIMS2 CLDND1 CFAP61 ZNF827 LAPTM4A IMPA2 STARD4 TSC22D3 MIEN1 MAP1S ERICH3 RHOC TUBB4B RCAN1 SULT4A1 GNG13 KDM5B ADRA1B HAUS7 HMGB3 ITGA7 SESN3 ALDOC CACNA1C MNS1 CADM2 DRGX HOMER2 ANKS1B CPNE6 PPP3R1 EPB41L2 CFAP20 SPATC1L TSNARE1 FOXE1 RDH11 TMEM132A TNNT1 GIT1 TMEM106C PCBD1 CHMP1B C12orf57 CAMK4 SPMIP2 TTLL7 BRINP2 SVBP PACRG CIMIP5 ADCY3 CD24 SLC25A33 MFGE8 CSPP1 TEX15 NIPAL2 PPP2R3A CETN3 EYA1 TRIM38 KCNH8 EFHD1 LYPD1 RCOR2 PXMP2 ABR CTNND1 NHLH2 TMEM9B VWC2 PDZRN3 CCDC50 MAPRE3 HYCC1 ZNF667 NHSL1 LFNG BACH2 CNGA4 ARL4C VAT1 NUAK1 GDE1 IFI44 KCNH4 PTPRR VAMP2 CIAPIN1 TMEM107 EPB41 KCNIP4 DCDC2 OR6C76 FZD7 ELOVL2 GPX2 ARL6 NPAS3 ARL6IP4 TLE4 HIVEP2 ASTN2 SCAP TTC3 LDHA ZFP42 LGR4 RCN1 RTKN2 NRAS EFR3B PITPNC1 G6PD DPP6 NFIB TCEA1 SLC30A10 PCDH8 EHBP1 SYT4 BTN2A2 LIPH DNM1 CD47 AFAP1L2 PFDN6 TMEM158 CEP126 ATP5MG TARS3 CCSER1 SLC8A2 FXYD7 FAM163B PPP1R15A LXN CPLX2 SCUBE1 PPP1R14B ST18 ARHGAP42 C1orf115 PDE5A NT5DC1 GPR4 TMEM179B GAP43 ANKRD36 SIX1 RNF141 NRP1 ECEL1 ARID5A DCDC1 C3orf70 PLD3 NXPH3 DPY19L2 EPS15 ZNF488 ANXA5 KIF5A IGFBPL1 ATOH7 ANXA3 TMEM131L BSN DAPL1 BMP5 DENND4A ATP13A5 CCDC148 MYCBP2 CCNB2 IGSF8 MACROD2 FAM171B SMIM10L2A IDE SAXO6 RGS10 NEUROD1 AFF3 SPATA18 TMEM263 MGLL RASD2 DNAJB13 MAP6 SPATA31E1 ARHGEF2 FRAS1 N4BP2L1 KIF19 RDX CHN1 ATOX1 MDK CACNA1E ECHDC2 C12orf56 UBTD1 GSTM2 ENO2 RBP1 CENPW COQ4 CFAP77 EIF3K POU2F3 TTC8 SLC25A6 RPGR TAMALIN ACSL6 GADD45B ODC1 RUNX1 MANSC1 AKNA CCDC40 GFY NEURL1B MAP4K5 SLC24A4 ARMH4 NECAB2 GDAP1 CACFD1 LUC7L3 SPAG17 QPCT NALF1 TRIM14 KRAS TIAM2 MCL1 GSTP1 GULP1 IER5 BASP1 RIC8B ALKBH2 GMIP WRN DCHS2 UFC1 VSIG10 TENT5A CBARP GNG2 CDH3 ZFYVE21 SLC17A3 TRMT9B BTBD9 GK5 SERPINB1 KLHL35 GNAS CFAP299 ARHGEF28 MAT2A ZMYND10 FBXL20 RXYLT1 ARMC3 FOXJ1 EIF4A1 DNAAF11 KLHL14 TRIB1 TMEM270 LINGO1 FAM89A ZNF618 SIX3 IFI44L AKR1A1 NAV2 SPART SMARCAL1 DMTN PSIP1 CKMT1B LIMD2 SURF2 TTC21A EPHB4 FAM131C NR4A1 ABCC9 PLPP5 SNAP91 HLA-DRB5 HESX1 FRY LRGUK GRAMD1C CRHBP ZEB1 FBXO2 BARX2 GGH RBP7 SLC1A1 NCR3LG1 APPL2 HS6ST1 CHD5 THSD4 EPS8L1 DACH1 OSBPL6 PTP4A3 EBF4 WAPL TMTC1 COX6A1 FBXO10 UBR4 EFNA4 SLC1A2 RGCC EMILIN2 CST3 RNF182 RGMB MSANTD3 DDHD1 RFX8 TIGD4 SERPINE2 MARCKSL1 MAPKBP1 NMI BCL11A RHOV CTNNA3 SEMA3A FAM110A AKAP6 LHX9 KDM6B CIBAR2

Column: 41467_2026_75722_MOESM6_ESM.xlsx-s7b-Tradeseq_deg
Genes (2442): ANKRD33B RBP1 PDE9A PYCR2 NDUFB5 PMAIP1 CPAMD8 STAB1 MAML3 APBB2 CCDC148 GALNT18 EBPL CCDC33 DLX5 KIF26B PATZ1 LAMA3 PLPP5 RARB PBXIP1 ANO2 AK4 ATG9B CMTM4 RIBC1 FSTL5 CCDC146 SLC2A11 SRGAP2 BCL7A WASF1 LTA4H FRAT1 NCS1 NREP EIF4B CDYL2 WSB2 SLC25A5 ATCAY CD82 CAPS REV3L ID2 TIAM1 VPS26A CSNK2B ARHGAP10 TSHZ2 LRRC55 APOBEC4 SV2A MGAT5 SEM1 SNRPE ROR1 NFATC4 PTPRK ZNF136 S100A14 ABCC4 DMRT1 PCBD1 BTBD17 PRDM1 TKTL1 CALB1 MDH2 NPAS3 TRIM36 TGFB1I1 WSB1 MRAS RAB13 NHLH1 GPSM2 SHISAL1 MARCHF1 SLC12A7 INPP5J AVP CPEB4 PLPP2 ADCY1 CD46 C1orf141 CFAP184 SIDT1 ZNF737 SCG2 ITGA3 CABCOCO1 FAM171B SLC25A37 PTGR3 MRPL32 UNC5B ZNF772 PHF11 LPAR2 SERPINB9 CFAP58 CCDC78 IQSEC3 RFX8 CYP1B1 CBLB SIT1 ANKRD50 STMN4 SLC7A1 NEK2 TUNAR PTGR1 TLE2 MYO16 KCNA2 MRPS15 YPEL1 COTL1 PARVB ZNF124 SIX1 NECAB3 ERF ENOX1 BRMS1L SP100 PLEKHG1 CPLX1 CREB3L4 FUT8 CSMD1 RTRAF AURKA CCNJL THSD4 FXYD7 LY6E NOB1 KCNB1 TRAF3 PPP1R15B EWSR1 RDX TMEM260 NPFF NR2F2 PLLP PGS1 TRRAP HSF1 SYF2 ICA1L ARID3B PPP1R14C RUSC2 CCDC50 SERINC2 ZFYVE21 SLC38A11 CACNA1E ACOT13 CFAP77 RAPGEF2 DUSP10 CYP4X1 TRMT5 PPP1R17 LDHB BTG2 PYCR1 CASP2 KIF27 TMEM132C TMEM176B SIX3 PBX3 GPSM1 TPM3 HS3ST5 PDLIM1 ST8SIA6 GFRA2 RAB40B IFNGR1 PARP14 NHERF1 ELAVL2 RPIA NDUFA6 KREMEN1 SOX2 C9orf72 IFIT2 LDB3 PCSK6 CNTN3 FKBP2 ZCCHC12 NECAB2 METRN MFSD1 CCDC187 CEP120 MANEA YAF2 LY6H TTLL10 NUMA1 SPSB3 HAUS7 CHST6 ENTPD2 ITGB1 BEND6 GPRC5C GSDMB MYO5B PCDHB3 CPXM2 TTC9B PTPRE DGKD PKD1 EVA1C RAB6B KCNH4 LRP2BP ASIC2 ME1 DPYSL5 TRIM66 GAMT JPH4 KLHDC9 BAG1 SEL1L3 PPFIA2 LGMN PLEKHA1 SLC1A1 H2BC21 HS3ST1 IGFBPL1 PROM1 DHRS7C GYPC ZNF667 VWA5B2 LOXL1 CACNA1D MRPL11 CDHR3 STAT5B CUX2 ZNF217 PDZRN3 GSTO1 FADS1 POLR2L BEST3 TRMT9B PON3 TMEM267 CRHBP YTHDF2 RAB3IP CYFIP1 TSNARE1 FAM89A CPQ NARF ARHGDIG RORB PCCA ZFP36 SELENOS EMP2 THOC5 MAST4 MMS19 MRAP2 CIMAP1B GATAD2B SPATC1L DYNC2I1 HECA SALL2 GNG2 OGFOD3 ATOH8 ANKRD39 LHX9 TEX10 ZFP28 RNF185 KMT5A SRPRB RIMBP2 AK5 NME6 ALDH1B1 KAT14 ADHFE1 VAT1 ARFIP1 SERPINB1 VGLL4 ATXN1 GNAI3 SNX9 NCF4 LRRC37A FAAH TXNIP MAPDA NTM PANK3 DUT ITPKB ATP11B DMGDH PCED1B KLHDC8A ANXA3 CFAP45 WDR12 CCSER2 DTX1 HS2ST1 RHBDL3 LURAP1L ALKBH1 SPSB4 RAP1GDS1 CD164L2 SUGP1 MED12L ACVR2A ZNF350 RUNDC3A STARD4 STXBP5 TENM2 ZNF503 CTNNA3 NRP1 NAAA ABCA9 HMGB3 SLC25A48 SLC12A8 STEAP1 AMPH SGPL1 NEUROD1 DDIT3 SLC22A15 CD163L1 TMEM150C RIMS3 ZNF426 SMAD4 SLC16A9 CERKL CEBPD LIAT1 SLC25A3 ZNF22 GFPT1 PCDH9 SAV1 GLCCI1 HES4 SERTAD2 ISG15 ALPK3 RTP2 SOX13 KIF13A ISY1 BFAR SGTA CIT GRM7 MARCKSL1 PRMT2IP TUT4 EIF3H LYSMD2 PTPRO GOSR2 CAVIN4 ZNF600 POLR2G RBM24 C1QTNF4 HDLBP PTPN3 MAPK4 CNTLN ENPP3 MAPRE3 SPATA17 EPC1 MYT1L DYNLT2B RBCK1 ENKUR SNRPD2 SLIT1 CAMKV TMEM178A TUB STAP2 EPDR1 ZC3HAV1 RGS10 CTXN2 RTF2 NGFR RSF1 UBXN11 PPP2CA LRRC15 RASGEF1B PCSK1N GALNT8 TSHZ1 H1-0 RAB3B GIT1 PDE4A KCNMB4 C5orf24 FBXO32 MARCKS CTTNBP2NL RAB40C JAZF1 SHISA9 ZNF610 PAM MMP16 CLN8 DNAH14 SKAP1 ATP2C2 COL9A2 IQUB TOX3 SLC4A11 XKR7 MANSC1 SYT16 SV2B CKMT1A TENM4 TTLL6 CFAP276 ALDH1L2 SH3BGRL3 SASH1 TP53INP1 BACH2 RNASEH2B IFNGR2 PLEKHA6 GSE1 RAB6A HYDIN BTF3 ABCC9 CCDC184 MAB21L2 VWA3B LMNB1 RAB30 HLA-DQB1 DLX6 CXXC4 KAT6B SLC26A1 NPIPB11 OLIG2 ARF3 PRRT2 APLP2 TRIM14 LRPAP1 COMMD2 NECAB1 ZNF48 CASC3 HBA1 SERPINF1 NEDD4 JAG2 TEX15 SGMS1 HLA-B IRGQ TRIM7 PREX1 RARS2 NKAIN1 LASP1 LUZP2 MAB21L1 FLRT2 MVB12B CTSF LIMD1 RHBDL1 EIF3F UGT2B11 RAPGEF6 HCK STON2 IL6ST CHST8 MRPS21 MRPL24 DKK4 CPNE1 FBXO48 PTGES2 CDH24 CFAP95 EZR PEAK1 JPT1 TTL PDE8A ABRACL SH3PXD2A SPAG8 AHCYL2 AK1 HTATIP2 ZNF626 CLU BCO2 ZNF830 EIF3E FREM1 OPCML APOO GALNT14 USP46 TBC1D7 EEF1B2 DMD CHST11 SPARC BASP1 RMND5A NDRG2 DTNA PTP4A3 NEK5 GOLGA2 TMEM125 LRP8 ARHGAP28 BBX STYK1 SSX2IP FZD7 OLFM3 SNRPF AMOTL1 PRPF40B HDAC9 TRIM56 WDR6 HYCC1 IGSF9 ARL6IP6 PDE4DIP DLEC1 TLN1 EML6 WDR82 UQCRC2 CFAP70 ZNF670 ZNF668 MSANTD3 CACNA1C NAV3 BYSL DRC11 AGR3 RAB36 TRMT112 ZNF443 GAA CDK14 NAA40 IFI44L PYURF N4BP2L1 DBR1 SMIM22 RUNDC3B FOSL2 PURG APBA1 NRG3 PPP1R42 CEP152 VWA3A GKAP1 TEKT1 THRAP3 DRC2 GMIP NME5 FAM227A RUBCN NYAP2 NUAK2 KDM5B AADAT NQO1 DENND1B CRABP2 ERI3 BCOR HEG1 HNRNPA1L3 TAPBP ST8SIA5 STX2 CTSA PNPLA7 PLXNA4 SSC4D TYRO3 DDX6 ZNF511-PRAP1 RD3 CKMT1B NR2F6 MAP4K4 PRRC2B ID3 DNAAF11 KIF19 PLEKHG4B PPID KIF22 CC2D2A NPL CRYL1 SDR39U1 GULP1 SIAH1 LXN DUSP1 TSPAN18 KSR2 CFAP73 EYA1 STAT3 ASIC1 SPMIP2 PPFIBP1 PIERCE2 PFDN4 XYLT2 ING4 CD36 SNRPA SPA17 TRIP11 KLF6 ZNF714 CYB561 ARHGAP26 SORBS2 PDE1A ABCA10 XPNPEP1 PLXNC1 TRAF3IP2 MGAT1 BACH1 MX1 EHD3 NSG1 TRPM1 SETD5 KLF5 PRRG4 CCNG2 ZNF428 UBR4 LDLRAP1 EPO PAG1 ERICH3 CLPTM1 CFAP221 ZFAND1 ACSS3 PPP1R1B CFAP91 ALPL PCYOX1 SMCO4 KLF13 TSPAN7 GK5 ENPP1 FXYD5 CPLX2 AKAP14 MOSPD3 YPEL3 CFAP53 TMEM123 KRABD5 ATF5 CNTNAP2 NFIA CD24 FAM229A PDE1C SEMA3F KCNJ2 PLSCR1 DNAJB13 SCAI ZKSCAN1 LPCAT2 DNPH1 SHD FAM131C ADGB ADAM10 CMPK2 PAX6 TRIM45 TMEM131L PPP1R13B MEST FAM78B CLEC11A GSG1L PHACTR1 DOC2A ITGA6 TMEM33 MGST3 PCP4L1 CFAP100 ACYP1 HS6ST1 ACKR3 CDCA7L VWC2 PEPD C1GALT1C1 ARPC1B ABR GCNT2 SESN3 RIPOR2 LRIG3 FAM110A EXOSC3 NRIP1 PSORS1C1 ELOVL2 GRHPR C1orf21 RASSF8 TACC2 RASD1 PDCD4 LZTS3 XAF1 TMEM184B FAM204A UQCC3 TPBG SRP72 APPL1 LGR4 NALF1 TST IQCK ARHGAP23 NAP1L3 CHMP6 STMN1 CSNK1G3 CEP41 REEP1 KDM6B IFNAR2 SYT6 ATP11A ZNF74 HIVEP2 APOM RCAN1 PDE8B PTOV1 PPP2R3A BZW2 FYN NRTN OR5A2 ZFTRAF1 ISM1 PCDH10 GPR155 ABLIM3 ID1 C4orf50 FKBP7 AFAP1 AKAP1 RNF152 PHGDH ENY2 SPATA33 GNAS DMTN TGIF1 STOML3 SOX11 FOXO6 TMEM128 STEAP2 MYRIP FAM89B CES4A SPAG16 CFAP65 SPTBN2 RHOQ CFAP52 CTNND1 PARD3 PAK3 BMP5 SNRPB2 COL16A1 NOPCHAP1 HUS1 RIC8B CLDN4 CLEC5A HS3ST4 NRCAM CHD1L HAGHL IGF2R ETFRF1 MARCHF4 MYCBP2 HDAC2 VAV2 ITPK1 PPP1R1A TENT5A MPZL1 RHOBTB3 ELMOD1 PIH1D2 CAPS2 RHOV IL18 HMGCS1 NAT14 NINJ1 IGFBP2 NFATC1 SSR2 TULP4 ARHGAP39 ZNF195 CSPP1 MPST ZNF621 DRC3 DNM1 CCND3 PRDX2 MAD2L2 ABCB1 CLDND1 RARS1 NEUROG1 PKM KLHDC8B TDG DPP6 CCDC77 TMEM190 ANKRD29 COX6B2 DUSP5 ZNF250 SOX12 CFL2 ANXA2 ZBTB8A THYN1 TAGLN3 DAPK3 PLEKHA7 PCDH7 PHLDA1 C8orf48 NEDD4L GRIN2D TTLL11 CRABP1 ZNF92 GNPAT LRRC4C GADL1 CELF4 FRMD4A MDN1 CBFA2T3 SFRP4 ISCU IQSEC1 YAE1 DEPP1 ANK1 GPR137B H2AZ1 RUBCNL BRI3BP NOP53 SERP2 GLB1L2 ARHGEF2 SCD SPTLC1 DOC2B CLCN3 UBXN2B KDM1A GATAD2A BAG5 SNX10 ROPN1L ARHGAP32 MMAB CEP78 ILF3 LIMD2 PLEKHO1 TMEM232 PEG10 SYT4 GON7 NISCH KCNC4 CENPF GPC2 IMPDH1 ACSS1 RFX4 TBC1D24 AFF3 NEO1 MMP2 TTC29 SLC44A1 SPMIP6 IFTAP MBNL1 TCF7L1 MOK SPIN1 SAMD11 ZNF292 NPHP1 S100A5 PSMB8 CARTPT SRSF8 MZT2A TRPM2 CTSH SF3B5 DYNLT3 EYS ATP5F1B BICD2 TNNT1 CIB2 TMEM254 CDK2AP1 ZNF30 LRP10 DNAAF3 NCDN PPP4R2 SMARCA1 SKP2 PRKCG NTF3 PPP3CC MBOAT2 SMCHD1 RUNX1T1 USP5 ETHE1 NDRG3 SMOX CASP6 MBTD1 PHF6 RAD54L2 DENND2A ADD3 L1CAM TTC9 FAM161A KIF16B FLNA EPB41L3 ARL9 SSBP2 PDP1 SAXO5 LMNA LIPH GSTP1 PEX5L CNTNAP5 KNDC1 KCTD1 MLXIP DOCK3 KLHL23 FMN2 DLGAP1 FBXO15 C8orf82 GRIN2C TPM1 SCUBE2 DOCK5 LARS2 SLC46A3 CPEB1 SLCO3A1 SMC6 ANKFN1 KCNH8 EHBP1 RCN2 DRAXIN DDAH2 NLRP1 CD44 RHOC KCTD15 ARPP21 GSTA4 WAPL CDH23 CACHD1 SLC7A5 CRACD SYN3 RSL24D1 CCDC6 DMRT3 CCSAP PRLR DRC8 INAFM1 PITPNC1 STK39 NPTX2 BCAS4 LIN7A CYGB GABRD SPEF2 UBE2D1 PDZRN4 RHPN2 SDC3 GOLGA7B GNG5 NRAS SULT4A1 EFNB3 BCL11B B4GALNT1 PRPH WRN ALDOA PRSS3 TMEM151B DNAJC12 LZTFL1 ST18 PIR SLC75A1 SRGAP1 HMGN2 SRSF11 G6PD CAPN5 LHX6 JAG1 CDCA4 COMMD9 PPP2R2B KDM5A PPEF1 ZEB1 IZUMO4 HOMER3 RPGR SLC6A8 NIN PKIB NIPSNAP1 DAPK1 PRDM12 DCXR PIGU RDH10 PRICKLE2 SPOCK1 KSR1 PLXNA1 DNAH11 CAMK2N1 ALKBH2 MRPL9 TM7SF2 SGSM1 LIPG KBTBD11 HERC1 BBOF1 TIMM23 WFDC2 KRT28 HSPB7 SERPINB8 EFNA3 LDHA KCNA5 PRKD1 KLHL31 CAP2 TRAPPC3 SEC14L5 TTLL7 SPNS2 PRKACB TRAPPC10 EYA2 SLC9B2 CCSER1 CCDC170 PTRH1 RCOR2 RETREG2 CA8 RBFOX3 FRMD4B SAMD9 ADCY3 PARD3B SCN4B IGF1R DCC ATP1A1 DIPK1A APOA1 MRPL45 ABCA13 MB21D2 SGCD ADGRB2 MOB3B SURF2 ABCA3 SLC27A2 SEC14L4 WEE1 BEND5 LRRC10B CLCC1 ACSM4 P4HTM C7orf57 KCNK1 SOCS2 KHDRBS3 NECTIN1 SLC29A3 MAGI3 IER2 TMC5 NT5DC2 RIIAD1 CNST ARID5A DMAC2 RND3 ELAVL4 TPD52 TAP2 IL15 ANKS1B MYCBP MAP6 NHSL1 NR3C2 RGS19 NUDT11 NXPE3 RSPH9 TPPP3 TMEM94 ADARB1 RNF150 ATP5MG SCARA3 ZDHHC16 PXDN EIF4E3 LANCL2 HLA-DRB5 SPTY2D1 RELL1 MYADM ARC RTN3 NELFA HPCA RNF144A SCN2A CBX4 PRKCI RBMS3 NHSL3 OSBPL3 ROR2 CEND1 IRF1 TMEM106C MFHAS1 RNF5 KRT81 SMIM10L1 ARHGEF28 MYO7B LEMD1 RGCC YPEL2 AMER2 TMEM97 TMOD2 RAB11FIP1 ZNF487 TLE4 RAP1GAP SORD ARHGEF3 SCN9A ADRA2A PAPSS1 C1orf52 DEXI ARMH4 CACNG7 SELENOO TSPAN6 PSEN2 CHRNA7 FGF9 H4C5 TEKT4 ZNF823 FARS2 TOB2 NME1 WDR13 PLCL2 CYYR1 APEX1 ITPR2 SCPEP1 ARL4D MYL12A FAM76B ATP5MC2 NFASC MYH11 KLHL24 RSPH1 NAV1 MED1 CLCN4 DPP10 LPAR6 TESC BID HIGD2A IREB2 SHANK2 CAST SLC8A2 LINGO1 BTG1 AGPAT5 GNG13 NXPH3 STUM FMNL2 IL12RB2 CEP126 CHL1 FASTKD5 KCNH5 PKP2 UGT8 SP110 SULF2 SLC2A3 CYP26B1 HES6 ASTN2 SLC31A2 CIMIP5 TRIM62 SPRY2 DMRTA2 FAM133B CYB5D1 SFT2D3 MYLK SEC11A RACK1 RTKN2 DZIP1L ATP1B1 TMEM266 PBX1 TUBA1C MID1 CFAP20 ABCG1 DLGAP2 TSC22D3 ILK TMEM108 WDSUB1 CMTM3 SNAP25 GLUD1 CD99 MCM2 GUCY2C MIS18BP1 HIC2 FAM169A ASXL3 RTP1 NEUROD4 RCAN3 LUZP1 TCTN1 RFK IL11 KLHL21 ZNF532 ZNF135 PRCP RASSF6 C1orf115 ARID3A HBA2 TMED10 CFAP144 CS PCK1 SLC9A1 PAPPA MIB1 TIMM50 ARHGAP42 CEP83 CACNG4 A1BG SMIM30 B3GNT2 IFI27L1 NKIRAS2 CDIP1 GNB1 BICDL2 L3MBTL4 EPB41L2 CDKN2AIP AK7 HMG20B RFXANK NFE2L1 MACROD2 SLFN13 P2RY1 DTWD2 CXXC5 UBE3B SGIP1 GADD45A LARP6 COL6A2 TPK1 MRPS9 MMP17 SOCS7 GNAL CENPU IL6R HRK IRF9 CKS2 TFDP2 PRDX4 ECHDC2 CHST9 POLA2 CPM HSD17B12 CCDC88C RXYLT1 RASL11B SLC1A4 SH3BP4 LRRC46 BAZ1A ALCAM SLC17A6 IGBP1 TMED8 ARFGEF3 ZDHHC1 NCBP2 REXO2 ZNF284 NUP210 NUMBL GNB2 NEGR1 DTNBP1 SYP KRAS ANKRD65 VEZF1 TBX1 TMEM101 ANXA6 CSRP2 CASP3 RRAGD CACNB3 ZNF93 PDZD4 TRIM38 TMEM74B MAPKAPK2 ABAT SOX5 CRY2 CMTM8 KIRREL2 ARMC3 DHRS7 NRG2 NFKB2 ITPR1 SELENOM CTXN3 ADGRA3 CAMK2A H2AJ DYDC2 PPA1 PHF1 EEIG2 TMEM117 BDH2 IMPA2 ARHGEF26 SYNCRIP TYW3 BCL6 ITGA7 TMBIM6 RIMS2 ARHGAP18 DDX60 TOGARAM2 APLP1 TRIB2 ENO2 FOXN4 TANC1 EPB41 TAF11 ACYP2 CPE TGFBR1 CBFA2T2 DRC1 SIX2 YBX3 TCEAL1 EIF3L PRDX6 HBS1L PRDM4 FRMD6 ARMC2 GSTM2 CNGB1 SNPH UVSSA MAPK10 NRIP3 PRNP HERPUD1 RGL3 TENM3 PCGF3 COBL GRK6 TFB2M DSP CTNNBL1 STK32A STK4 OAS1 GRAMD1C OR7C1 RTN4RL1 CNGA2 FAAP20 CLSTN2 PXMP2 FCGBP CEACAM1 SOCS1 ARRDC3 FAM177A1 LRGUK FXYD2 PTN FEZF1 FSCN1 PRKCH TMEM255B HERC6 SBK1 SLC38A8 KLHL14 ZNF251 CITED2 TMEM63B SRRM4 TTC39B SKIL CIAPIN1 PDE7B FRAS1 SLC17A3 RAB11FIP4 ADGRL3 IFI27L2 MAP2 KIF12 KCNN1 UBASH3B ARRB2 DENR FGF14 SOX4 NUAK1 PKIA TRIB3 ZNF516 REV1 CHD5 MRPS26 CFAP54 CD55 CYRIB INTS6 SNAPC1 SYT7 ZSCAN9 CMTM7 OGG1 CFAP126 CCT7 CD59 CFAP299 MAP7D2 MED13 CNMD RASGRP1 ZNF431 STOM APBA2 SPIRE2 ANXA11 IGSF10 ADAM32 KIF5A MAP7D1 CFAP74 F2RL1 SMARCAL1 CD40 CAMK4 AIMP2 NEFL OVOL3 IFT172 DPP7 SSPN ZNF385C H2AC6 MEF2B DNAI7 SATB2 CBX7 TMEM222 MED10 NOX3 GPC6 PNMA6A CDC42EP2 ARL16 ZFTA TNFAIP8 RIGI MEIS2 CFAP44 PPM1E PYGO1 EGR1 CLN5 YBX1 SLC4A7 SLC24A2 SLC32A1 AKR1A1 KCND3 SYNGR1 HOMER2 PHIP TPD52L2 SPEF1 S100A4 SSBP3 PARD6G VARS1 NEDD9 DYRK3 C22orf15 AMPD3 POLR2C ZNF181 GDAP1 PRC1 TAGLN2 NAT16 KCNIP4 CNNM4 EFR3A SLC25A43 ZSCAN18 SLIRP WDR17 FAM163B STK32B PARP9 ASPH EPHB1 ZNF362 EXPH5 NKAPL CCDC25 PRMT1 THAP4 SPRTN MRPS18A MAP2K2 FKBP1B KIF2C AGO1 ENDOD1 TSPYL1 DUSP19 C3orf70 LRRC8B ALG2 SCRN1 WNT9A GLDC MMD CNTN2 FNDC5 GATA3 ZMYM6 SFRP1 AFAP1L2 LDAF1 GPR161 LGALS1 ZBTB38 HIVEP3 ADGRG1 SCD5 NOTCH1 BRPF3 SLC38A1 CADM3 TMEM67 CACNA1B ASIC3 PARP10 CFAP119 CHD7 SEMA3A OLFM1 MAP1S IQSEC2 CXCR4 GCDH PEMT ABLIM2 CPSF3 ENC1 QPCT E2F1 PSIP1 ZNF738 SGCZ EFHD1 LTBP1 CLDN10 CHD3 CFAP69 GLYATL3 TMEM38B TRIM46 C1orf54 FNBP1L ZNF608 CASP4 MDGA1 H3-3B MFNG RBM27 CHCHD10 ZNF100 TRARG1 GPR158 ODAD3 DENND6B IMPDH2 TLE3 KIAA0586 TNFAIP3 RCE1 GADD45G DPY19L2 KCNAB2 RYR2 PTTG1 C21orf58 KIAA1549 SNAP91 FADS2 PREP RPRM PCP4 HPCAL1 ZFAND2B TAMALIN CUEDC2 FAIM2 TTC8 BTG3 RALGAPA2 CEMIP2 KIRREL3 RBFOX2 EIF1B PTPN2 PPOX SERPINE2 OSBPL5 MRLN DGKI CEP72 DACH1 MRPL34 UNC13C HLA-DRB1 BTBD3 NEBL SELENOT LRRC23 BEAN1 ATP13A5 RAB26 PGF GNRH2 FAM174A KCNS3 GNAI2 PPIL6 CELSR1 CCDC39 REG1A MEX3D SLC24A4 SLC8A1 ELF3 MICAL2 CYB5R1 CHRNA1 SEC23A PEBP1 USP18 SNTG2 RGS14 ACAA2 HSPA13 PLK4 LRRC40 TTC21A CAMSAP1 GFRA1 SAC3D1 KRT33B ANO4 MCF2L2 NOL11 ANGPT2 ARL14EPL ODAD4 COBLL1 MITF RCOR1 EPB41L4B GTF2A2 TCF4 PPARGC1A SORCS2 SLC1A2 PRKAG2 WHRN NQO2 DSCAM GCC2 CCNA1 SLC19A1 AKIRIN2 NEK10 ASS1 RETREG1 DCP1A MIDN LZTS2 RANGAP1 OLFM2 BTN2A2 DLL4 KCNH6 ATP8B2 C2CD4C GNG3 VEPH1 ARHGEF19 MGP GCLC GADD45B NAV2 LEKR1 DPYD C2CD2 TMPO B4GALT4 ELAPOR1 OSBPL6 FBXO2 EIF2AK1 KLF11 AKAP6 ANKRD37 CD164 GOPC PTK2B ADAMTS18 PDIA2 PFKM ZNF267 MEX3B RBM38 CIB1 ZNF408 CACFD1 RAB37 SINHCAF EFNB2 UMODL1 ARL4C MCL1 TBC1D16 TNNI3 AKNA PGM1 ZFP42 TP53I3 TTF1 PABPC1 SP8 TSPAN5 LPCAT1 GBP3 OTX2 KANSL2 HSD17B11 GCHFR NDUFB8 RSPH4A EGLN3 COL6A1 S100A3 TCF3 PHACTR2 SLC48A1 EMILIN2 ATG10 NPTN MRPL15 HNRNPF OGDH IDH3A TMEM9B CLEC19A RHOBTB2 ACO1 MYL6B PTPRB STMND1 BARX2 RGS12 NPM3 TMEM196 SLC44A3 CDH2 ZNF562 MEX3A ZNF71 TPMT TMEM176A SH3GL2 SMIM10L2A KCNMA1 TAF1 CFAP90 CSNK2A1 ACSF3 PKN1 MFGE8 PTMS ZBBX SPAG6 PHB2 PM20D2 PAPOLA TMPRSS3 HPSE2 CYSTM1 NAA20 ZDHHC14 SEMA3E PHLDA3 NPEPL1 CCDC86 VAMP2 SEZ6L2 ENAH SDF2 MYCL PLEKHB1 HDAC1 SRCIN1 ZNF462 NIFK CACNA2D3 TMEM158 MACROH2A2 MED28 GARNL3 GEMIN7 HEY2 FUCA2 PLEKHJ1 DSCC1 SMIM5 PARM1 LMAN1 MAPKAP1 E2F3 RTBDN PDK4 TAPBPL ZNF518B BAHD1 NFIB PDLIM4 SPDEF PHACTR4 JPH1 NRXN3 DCHS2 CSMD2 SCUBE1 NHS NRP2 PNKD EFHC2 SLC9A9 POP7 PPP1R16A ALDH7A1 H4C3 PDRG1 SMAD9 KIRREL1 SCGB2A1 ADGRD2 ZNF814 ZFAND5 CHML KHDRBS1 ROBO3 CLVS1 PPP2R2C FTSJ1 GPR137 MEF2A MYOZ3 RUNX1 S100A13 RGS6 DAPL1 HPRT1 PNRC1 CARD11 TMPRSS6 OLIG1 EIF3K LFNG PDE5A CSNK2A2 RBP7 NUP62 ANAPC15 ABCA2 ING1 AKAP13 SPATS2L CCAR1 SPATA18 FKBP5 EFNA4 FGF18 PDE4B MB ECEL1 SOCS3 NFIX MYO1B GABBR2 TSLIG3C PSME1 BSDC1 IER5 SPRING1 CARHSP1 LSAMP CCNJ TRIB1 TMEM231 CIMAP3 ARID2 C19orf81 RHCG CBR4 IGSF8 PCGF6 KLHL7 GSDME KLHL35 DENND3 CACNA2D4 DLG5 ETNK2 STK25 SEC63 NIPAL2 SCN5A TOM1 MTNAP1 BSN ATXN7L2 GPN1 CFAP96 HNRNPA0 N4BP2 KRT74 MYL5 ZC3H12C SLC4A4 TMEM134 PARP12 LMLN RASSF3 MDK IDS TMEM132A FUNDC1 CETN2 TGS1 MEIS1 ELAPOR2 PGAP1 NMB OCA2 LSM6 NAALADL1 ADH5 HOPX JHY CHST12 HBQ1 TPRG1L ATP1B3 ARFIP2 SLCO5A1 NDST1 OASL GAB3 UMOD EEPD1 PROX1 CLTB TMEM98 KIAA0319 PTPRD NDRG4 ARHGEF4 CASZ1 DCX SCAP PACRG CLGN KDM4A TIMELESS DUSP4 NXPH1 ANKRD55 SYNE2 RCAN2 RNF183 ASB7 TIA1 SLC25A6 PERP CDH3 ERBB3 CEBPG ZMYND10 RCC2 AMIGO2 SLC6A17 PDXK TUT7 SFXN5 EPHA4 SMC4 SPHK2 CALB2 DSC2 FRY GSTM4 SPAG17 ZNF827 ACBD7 DLL1 STX3 NLN AGBL3 MYLIP HIPK1 NEURL1B USH1C HNRNPA1 GALNT2 KAZN PGM2L1 MORC4 LBH EFCAB10 GPR137C EPHB2 PCDHB1 SNCAIP RPH3AL PNP NCAM2 VASP NASP UBE2E3 ARRB1 LHX4 BARD1 TMEM31 EBF4 CLIP2 BLTP1 CCDC40 COQ4 SETBP1 HDGF ATOH7 SNCA MNS1 ETV4 ODC1 PCBP4 C11orf97 HNRNPAB DDR1 RDH11 SMKR1 GAP43 AGRN GPHA2 RBM17 TCAF1 CDH13 RGS7 CDC42EP3 S100A6 SVBP KCNN3 C1orf87 KCNMB3 IQCE THBS3 SEMA6A EIF3G BAIAP2 FAM81B DDHD1 ATP6AP1 KCTD16 MAP4K5 FANCE KCNJ9 MAP1A KIAA0825 LRTOMT DCAF1 LKAAEAR1 RADIL CARNS1 PTRHD1 GRIK5 ZNF146 STARD9 SANBR SCP2 CACNB1 PSMD13 CHPF EZH2 DNAAF1 SLC35B2 PACSIN1 YPEL4 SMIM14 DTWD1 GNAI1 KLHL29 MAP3K19 ZNF253 CEBPB UGT2A1 SCN3B GREM2 P2RX4 EIF2AK4 ROBO2 NRG1 DUOX1 CFAP61 LRRC42 ZNF609 KCNN2 PCSK2 EPS8L1 GGH ARHGEF11 NIT2 DIAPH3 AKT2 FABP5 ATAD1 PDE3B PTPRR ZCCHC17 MYT1 ANP32A ARL1 KCNMB2 PSMG1 GAS6 ACSL6 SRGAP3 TRNP1 TAF7 CADM2 CAMK2B ARID1A LGALS3BP EGR2 PLPP6 CHGA EIF4E2 LSM10 CTSC PTDSS1 OTULINL PAIP2 CNBD2 THSD7B IFIT3 LSM7 EIF4EBP1 LNX1 GSAP BCL2L1 HOATZ IFI6 NNMT FAM13A BAHCC1 SOD1 NEK11 PCM1 PPP3R1 UQCRQ OGDHL EPHB4 PIGZ IFI27 PHLDB3 TRPM3 PRKAA2 RGMB BCL2L2 TUBG1 ABHD6 HNRNPDL UST FSD1 NSF XBP1 TMEM268 MGAT4D RMDN3 GPX2 WDR5 SHB TOB1 MORN5 TNIK FAM111A HEY1 TMEM170A LIMCH1 DBN1 PON2 UBTD1 PRDX1 ESYT1 QSER1 GFY ZNF561 CNTRL ADAM15 ZBTB7B ABCA1 GNG8 HDDC3 RYBP IGF1 SNN CFAP157 ADAMTS19 CFAP46 TMC6 RAP1B MSI1 FAM20C TLE1 SAPCD2 DNAJC15 ODAD2
